Paper: PMC6909097
Source: Rummagene, which extracts columns of genes from supplementary tables. Genes are given as human symbols even where the study used another organism, and not in the table's order.

Column: mmc4.xlsx-Primer_List-Table_S3_The_list_of_primer_sets_in_this_study
Caption: Table S3. The List of Primer Sets in this Study, Related to Figures 3–7
Genes (32): PRPF31, PIDD1, SPHK1, SRSF7, GLE1, SNRPA1, E2F8, CPSF7, TBP, SLC75A1, PSMA1, SUN2, KAT2A, PLXNB1, SRSF2, SRRM1, CCAR2, HAUS5, CDK5RAP3, FANCI, ANKZF1, CDCA7, QTRT1, RAB1A, TAP1, WDR46, ARL5A, ZWINT, EMC4, PFAS, CFLAR, TRIP6
